Paper: PMC12673102
Gene lists read by software from the paper's tables and supplementary files (Rummagene). Names were converted to human gene symbols, whatever the organism studied; row order is not kept.

Column: 41398_2025_Article_3775.nxml-Table_2-Gene
Genes (13): MAPK1, IL6, IGF1R, STAT3, AKT1, CREBBP, MAPK3, EGFR, EP300, INS, PIK3CA, AKT3, PIK3R1

Column: 41398_2025_Article_3775.nxml-Table_3-Targets
Genes (7): INS, IL6, MAPK3, EGFR, PIK3R1, AKT3, MAPK1

Column: 41398_2025_3775_MOESM1_ESM.docx-0-Gene
Genes (46): IL6, ALB, CTNNB1, CAMK2B, ESR1, CAV1, STAT1, EGFR, TARDBP, EP300, ACTB, ATM, MAPT, PRKN, MAPK3, CACNA1C, PTEN, SQSTM1, INS, KRAS, TP53, STAT3, CREBBP, AKT1, PPARG, SNCA, PPP2R1A, MAPK1, NOS1, BRCA1, TNF, GNAI1, ITPR1, EZH2, PIK3R1, MTOR, SMARCA4, SMAD3, AKT3, APOE, CDC42, GSK3B, IGF1R, PIK3CA, CAMK2A, BCL2
